Paper: PMC10900604
Gene lists read by software from the paper's tables and supplementary files (Rummagene). Names were converted to human gene symbols, whatever the organism studied; row order is not kept.

Column: 12953_2023_Article_226.nxml-Table_2-Gene_name
Genes (84): ACTN1, ACTR1B, AHCY, ALDOA, ANGPT1, ARCN1, BGN, CA9, CALU, CAND1, CCDC80, COL15A1, COL1A1, COL1A2, COL5A1, COL5A2, COPA, COPZ1, CSF1, CTSB, DCTN1, DCTN2, DPYSL2, DPYSL3, DYNC1H1, ECM1, EHD2, EIF3A, ENO1, FBN1, FLNA, FSTL1, GPI, HAPLN3, HEXB, HP1BP3, HTRA1, IGFBP7, ILF2, LDHA, LDHB, LGALS1, LGALS3, LMNA, LOXL2, LRP1, LTBP1, MMP19, NPM1, NUCLEOLIN, PDCL3, PKM, PLA2G7, PLOD1, PLOD2, PLOD3, PPIB, PSMA3, PSMA5, PSMA6, PSMA7, PSMB2, PSMB3, PSMB4, PSMB5, PTX3, QPCT, QSOX1, RARRES2, SERPINE1, SERPINE2, SERPINF1, SF3A1, SF3A2, SF3B1, SF3B3, SND1, SNRNP70, SPARC, TPI1, TSPAN9, UGP2, VCAN, VIM

Column: 12953_2023_Article_226.nxml-Table_3-Gene_name
Genes (60): ADAMTS1, AGRN, ARRDC1, ATP1B1, CCN1, CDH1, CLDN7, COL12A1, CPD, CTNNA1, CXADR, DSG2, EDIL3, EPB41L1, EPCAM, FAM3D, FERMT1, FGFBP1, FLT1, GLTP, GOLM1, GPRC5A, GPRC5C, IL1RAP, INHBA, ITGA2, KIAA0040, KRT19, KRT7, L1CAM, LAMA3, LAMA5, LAMB1, LAMB3, LAMC1, LAMC2, LSR, MARCKSL1, MMRN2, PLAT, PLAU, PROM2, PRSS22, PTGFRN, S100A14, S100A16, SDC1, SEMA3C, SLC2A9, SLC44A2, ST14, TF, TGFBI, THBS1, TIMP2, TINAGL1, TMPRSS11B, TMPRSS11E, VTCN1, ZDHHC5

Column: 12953_2023_Article_226.nxml-Table_4-Gene_name
Genes (20): BGN, CDH1, CLDN7, COL12A1, COL1A1, COL1A2, COL5A2, CSF1, EPCAM, FGFBP1, INHBA, MMP19, PPIB, RARRES2, S100A14, S100A16, SERPINF1, TMPRSS11B, TMPRSS11E, VCAN

Column: 12953_2023_226_MOESM2_ESM.xlsx-S_I_Table_1-Supporting_Information_Table_1_Comparasion_between_SW480-SW620-derived_exosomal_glycolysis-related_enzymes_Ji_et_al_2013
Genes (7): ALDOB, ENO1, GPI, LDHA, LDHB, PKM, TPI1
